Gene lists read by software from the paper's tables and supplementary files (Rummagene). Names were converted to human gene symbols, whatever the organism studied; row order is not kept.

Genes (12): DAB2IP, GNA14, PLCH2, KCNT1, TMEM114, PGR, SAE1, ATXN7L3B, OGA, EYS, WNT3A, SIM1
Column: 13148_2023_Article_1457.nxml--Ensembl_gene_ID
Caption: A total of 8 DMRs were identified for SBP (Table **4**)  Results of annotation to differentially methylated regions for systolic blood pressure and diastolic blood pressureNFATC1CADM2LRATTUBA3CLOC100507377DMRTA2SLC6A10PIRX1WNT3ANKX2-4TMEM114ZBTB25CNOT10ORMDL3SLC8A2APC2NFE2L3CFAP74DAB2IPANKRD30B

Genes (6): GNA14, WNT3A, SMPD4, EYS, TNK2, CACHD1
Column: 13148_2023_Article_1457.nxml--HGNC_symbol

Genes (18): ZBTB25, APC2, CNOT10, NFATC1, DMRTA2, CADM2, ANKRD30B, WNT3A, IRX1, TMEM114, CFAP74, ORMDL3, LRAT, SLC8A2, NKX2-4, NFE2L3, TUBA3C, DAB2IP
Column: 13148_2023_Article_1457.nxml--Ensembl_ID; 13148_2023_Article_1457.nxml--Gene_symbol

Genes (13): DAB2IP, CDC42BPB, SLC7A5, ZMIZ1, ATXN1, SLC43A1, PHGDH, ALDH3B2, MAN2A2, CFLAR, CPT1A, SKOR2, VPS25
Column: 13148_2023_1457_MOESM4_ESM.docx-0-CpGs_in_our_study_4; 13148_2023_1457_MOESM4_ESM.docx-0-CpGs_in_our_study_5
Caption: with p < 0.05 were located as supportive to the reported results. The genes CDC**4**  Additional file 4: Table S3. Comparison between our results and other previously reported blood pressure or hypertension-associated differentially methylated genes

Paper: PMC9985232
